Gene lists read by software from the paper's tables and supplementary files (Rummagene). Names were converted to human gene symbols, whatever the organism studied; row order is not kept.

Genes (50): ABCC9, ACTN2, ANKRD1, CASQ2, CAV3, COX15, CRYAB, CSRP3, DES, DMD, DSC2, DSG2, DSP, DTNA, EMD, EYA4, FHL2, FKTN, GLA, JUP, LAMA4, LAMP2, LDB3, LMNA, MYBPC3, MYH6, MYH7, MYL3, MYLK2, MYOZ2, NEXN, PKP2, PRKAG2, PSEN1, PSEN2, RBM20, RYR2, SCN5A, SDHA, SGCD, SYNE1, SYNE2, TCAP, TMEM43, TMPO, TNNI3, TNNT2, TPM1, TTR, VCL
Column: pone.0172995.s008.docx-0-genes
Caption: **S4 Table**  SKAT analysis of variants in genes known to be associated with familial cardiomyopathy.(DOCX)  Click here for additional data file

Genes (6): CLCNKA, HSPB7, SPEN, SRARP, UQCRHL, ZBTB17
Column: pone.0172995.s007.docx-0-Gene
Caption: **S3A Table**  In Silico fine mapping at loci.(DOCX)  Click here for additional data file

Genes (5): ALPK3, GOLGA6L4, SEC11A, ZNF592, ZSCAN2
Column: pone.0172995.s007.docx-6-Gene
Caption: **S3A Table**  In Silico fine mapping at loci.(DOCX)  Click here for additional data file

Paper: PMC5351854
